Paper: PMC11401713
Source: Rummagene, which extracts columns of genes from supplementary tables. Genes are given as human symbols even where the study used another organism, and not in the table's order.

Column: MI2023-8533476.nxml-Table_2-Gene_name; MI2023-8533476.nxml-Table_3-Gene_name
Genes (6): DKK1, TNFRSF4, SLURP1, IL12RB2, STC2, GAST
